Paper: PMC5664055
Source: Rummagene, which extracts columns of genes from supplementary tables. Genes are given as human symbols even where the study used another organism, and not in the table's order.

Column: brainsci-07-00128.nxml--Gene
Caption: (SCA) types 1, 2, 3, 6, 7 and 17, and dentatorubral pallidoluysian atrophy (DRPLA) (**Table 1**)  The polyglutamine diseases; CAG: cytosine-adenine-guanineDiseaseandrogen receptorhuntingtinataxin-1ataxin-2ataxin-3α1A calcium channelataxin-7TATA-binding proteinatrophin-1
Genes (6): ATN1, ATXN1, ATXN2, ATXN3, ATXN7, HTT
